Gene lists read by software from the paper's tables and supplementary files (Rummagene). Names were converted to human gene symbols, whatever the organism studied; row order is not kept.

Genes (7): CCR10, CCR3, CD34, CXCL12, SATB1, TLR5, VNN2
Column: fimmu-11-01289.nxml--Genes_mi-RNAs
Caption: This included, but was not limited to, CD34, CASP2, CDK6, CXCL12, SMARCA2, and SATB1 (**Table 4**)  Prominent genes and miRs found to be significantly altered in old, but not young, bone marrow HSPCs following severe trauma vs. age/sex-matched healthy controlsCCR10CCR3CD34CXCL12miR-125a/bSATB1TLR5VNN2

Paper: PMC7326804
